Paper: PMC7229041
Gene lists read by software from the paper's tables and supplementary files (Rummagene). Names were converted to human gene symbols, whatever the organism studied; row order is not kept.

Column: 41598_2020_Article_64810.nxml--Primer
Caption: protein 8 (KRT8), heat stress (heat shock 27-kDa protein 1 (HSPB1)); apoptosis cysteine peptidase **3**  Specific primers used for gene expression analysis by quantitative polymerase chain reaction (qPCR)GAPDHACTBCASP3SLC2A1SLC2A3PLAC8KRT8PDRX3SOD2
Genes (8): PLAC8, KRT8, SOD2, SLC2A3, ACTB, GAPDH, SLC2A1, CASP3
